Paper: PMC5935074 (part 2 of 2)
Gene lists read by software from the paper's tables and supplementary files (Rummagene). Names were converted to human gene symbols, whatever the organism studied; row order is not kept.

Column: mbc-29-1258-s004.xlsx-RQC_CHX-Gene
Caption: Click here for additional data file
Genes (2474): ZYX RPN2 RPS24 ATXN2 LAMTOR1 XRN1 XPNPEP3 OXSR1 POLR1C AP2M1 C19orf25 SLC38A1 METAP2 PSMB4 ZCCHC3 PDCD11 CACYBP TBCB NSUN2 SNX6 PRKCSH RPL7L1 CAV1 TUBGCP4 NASP SBF1 AP3S1 COPS4 ACIN1 PSMB5 IQGAP2 PFKL RPAP3 PARD3 SLC30A7 DSG2 PDE12 DNAJB6 PCBP2 FSAF1 RAB1B NEMF PKP1 SRM CLNS1A PURA CEP43 TRAFD1 ZFR EFTUD2 RNF4 DDX20 ZNHIT2 PI4K2A SEC23IP ZNHIT6 MSI2 C17orf75 LSM2 GLA LYZ GON4L VTI1B PFKM MAPK3 GOLM1 EAPP FAU LIMS2 HYPK KRI1 HNRNPU NLE1 NUCB1 POLR1D GDI2 SSRP1 PRCC LANCL1 PNO1 CYFIP1 MPDU1 CD2AP CHMP2B PEX5 RPLP1 CDC20 HPRT1 SKIC3 EIF4A1 PDRG1 CLTB RRP15 HECTD1 RCBTB1 PRRC2C PVR M6PR EXOSC2 NME1 PPP1CC LDHA DNAJB2 GLRX3 CDC27 FAM91A1 NEURL4 EXOSC8 AHNAK STEAP3 RPS15A PRKRA EIF3L COPB2 NEFM BANF1 RNF34 CLASP2 ATP6V1A CEP55 JMY LRRFIP1 ARCN1 HNRNPAB PAK4 TBK1 HEATR1 KIF11 ANXA2 RPL31 IPO7 EDC4 DDX42 LARP4 PARP2 MYO5C KDELR1 COPS2 NSDHL DCD NCAPH ARPC5L TMEM63A NSA2 TBCE ZNF574 PSMC6 LDAH DICER1 F11R EXOSC6 WDR11 NUP54 VBP1 SPAG5 CSNK2B ATP6V0C SYAP1 ACAT1 RBM4 NOP53 VPS51 CDC5L HAT1 EXOSC5 VCL COG5 IRF2BP1 SRP19 ZNF703 HTATSF1 ACTA2 LSM12 LCP1 RAB13 RAB14 HNRNPH1 STX6 MTHFD1 ZC3HAV1 NKRF ALYREF RPL12 CNOT8 PPP1R18 MCFD2 TNPO1 SCYL2 ITGAV EXOC8 WDFY1 CSRP2 BZW1 HEATR3 IGF2BP1 NRBF2 KRT9 MPRIP ARPC1B HEXB PSMD1 HSPA1A IK LGALS3BP SEC24A YWHAH NDRG3 SNX27 BZW2 AFG2A HIP1R THOC3 OBSL1 GNA13 CDC16 ERP29 RNPS1 PRKDC MAP4 LAMP2 LDB1 C1orf52 NOC4L FAM76B MCM2 DCTN2 PI4K2B SURF4 LSM14A GRB2 BUB3 EIF2S1 SART3 GAPDH RRS1 TTLL12 BIRC6 ACTR3B TRIM4 CIAO2A ELAC2 LRCH1 MBNL1 PCMTD2 COLEC12 BYSL POLR2C RPS10 MSI1 ATP7B PIH1D1 HBA1 SEC24B UBE2D3 NCBP2 PRKAR2A RPL26L1 RPS3 MSN SRP14 CAPZA1 CCT4 MTUS1 PDHA1 PRIM1 VPS35 IDH1 POLR2E PPP6R1 ANAPC5 ATXN2L POLR3D ATE1 SNRPE H2AC18 WBP11 CMAS EIF3H GOLT1B ZWINT LUZP1 LDHB TPD52 LMBRD2 MAP7 FRYL TCF25 HPS6 SFPQ RPL9 SYPL1 PINX1 NUCB2 PROCR RACK1 USP10 RNF41 SPATS2L CCNB1 MIOS ANP32A TDRD3 MLST8 SMPD4 TXNDC5 GTF2H1 EIF2B1 ATP6AP2 MYBBP1A CTR9 YWHAE PRPF39 SLC6A15 LNPEP SPTB ELP2 HSPA5 PSMD9 TOMM20 SMC6 INTS3 UBR2 DSG1 TIPRL MARCKSL1 CCT3 CALU CNOT9 PRDX6 COPS8 TUBA4A KRT5 BASP1 PCBP3 LARP1 PDCD6IP WDR75 BTAF1 PPP2R5C CSTB PSMD14 VPS4B GNA11 ZC3H7B EIF2B4 UIMC1 AP2A1 RPL36 DHX16 AKAP8 RECQL4 POLR1B PLBD2 SULT1A1 SARNP GPKOW TXNRD1 DPYSL2 CDCA3 DDB1 CCDC86 PSMB3 DNAJC5 SNRPD2 KLF16 TRA2B CPNE3 HERC1 URB1 LRCH2 RPL5 RPS26 PEG10 KARS1 NMT1 PSMD3 MRPL1 SLC33A1 DNAJA1 AP3B1 XPOT HSP90B1 TSG101 ARF1 HOXB9 CTBP2 HOOK1 DSTN RER1 SCAF8 LTF SUMO1 SPATS2 MYDGF TRIM32 RSL1D1 ENY2 HAUS4 ATXN10 TOP1 KRT3 COPZ1 TRA2A GOT1 GCN1 ARL6IP4 POLR1G ALB TTN TALDO1 YIPF6 HSPB1 SRP9 CNOT1 IGF2BP3 CDC37 ARAF AAAS VAMP7 CCT8 ARPC2 ACAT2 RPA2 MYO1C HNRNPC FSCN1 HRAS SVIL INA RPS14 DPYSL3 ECD TXN PSMC2 HIGD1A C1orf35 NUP133 WWP2 NPM3 SPC24 NAA40 TPT1 MAP1A G3BP2 PCBD1 FTH1 ANXA1 UBL4A YWHAQ HSPE1 EEF1B2 PWP1 PUF60 IGBP1 SYMPK CLTC PREP CPSF7 PGAM1 RCOR1 GPATCH4 PSMD4 ELMO2 PRPS2 ACACA HADHB LUC7L NAA10 ZNF326 VPS16 PABPN1 GALNT12 HINT3 CYFIP2 LSG1 ANKRD17 SCIN RAB1A TOP3B ENPP4 WDR26 PIP5K1A CCDC47 HSBP1 CNOT3 CHAF1B EIF6 PPIA SERPINC1 DHX29 ARPC3 LRRFIP2 CD99 UQCRC1 PPIL1 SF3A2 RNPEP TRMT112 EBF3 RICTOR POLR2K ANXA7 YIPF4 GSN EIF2S3 MCRIP1 CDK5 RBBP7 PRDX5 SUGT1 CS CFDP1 PFDN2 ATP5PD NDUFS1 FUBP1 PHF6 COX5A WDR7 HSP90AA1 LSR ELOB EIF3A RPS13 DBN1 CREBBP PFKP DNM1L HSD17B10 BMS1 UBQLN1 CETN2 HLA-B NUP88 ADAR WDR62 HNRNPUL2 TRIM21 DDX47 ARMC8 PPIL3 STXBP3 EXOSC9 TRMT1 TRIM26 MAPRE1 MRPS28 VAPB EPRS1 DDX19A MCM3 TAF2 DDX39B WDR6 PFDN6 RPL35 RACGAP1 WDTC1 TMEM9 SNRPB2 TUBA1A ZC3H4 NDUFA10 CAP1 SF3A3 RPL7 RFC1 CKAP5 MFAP1 PLEKHA1 RPL36A SRPRB RBMS1 ANKFY1 POLR2B WDR83 ECE1 STK4 SCYL1 DAZAP1 EXOSC1 DDX46 DYNC1H1 CALD1 PDLIM5 EXOSC3 SLAIN1 DDX51 TPBG CDK4 CMSS1 SMC1A UBE2N ERP44 AGL HDGF STEEP1 CORO1A ILK DLAT TRIM27 RUVBL1 LMNB2 CCAR2 TWF1 USP7 ZNF598 SAMD11 RPS17 KPNA1 HDAC2 TLN1 NCAPD2 ATP5F1D STAT3 DNAJB1 GEMIN6 SV2A HSDL2 PIP4P1 RPL38 VPS29 ITSN1 CCNT1 C9orf40 CAPZA2 PPP1CA RPLP0 RCN1 RPL4 NCBP3 SRSF9 HMGB2 ALG13 PPIH RBBP5 CD81 BOP1 SMG8 SETSIP EEF1D ZNF286A NUP93 DROSHA DHX9 USP14 TUBGCP2 PSMB2 DCTN3 HPS3 RRAS2 NUMA1 ERI1 FLNC RAN NOP56 ESYT1 ATP5F1A YBX1 RFC3 DDX24 PPP5C PMF1 TM9SF2 CGGBP1 CBS NEXN PTBP1 ST13 UNC13A ITGA2 ERGIC3 SKIC2 NPM1 GRHPR KPNA2 SDAD1 EEF2 PELO GNL3L ACSL1 TBC1D4 PRDX4 ATP6V1B2 SETDB1 FAM204A FERMT2 ARF5 GNB2 SBF2 CTSD PRKAR1A ZNRF2 EDRF1 RAD23B MCRIP2 RBM34 LBR C5orf15 PRPSAP1 CDC73 BPNT2 DIAPH1 ACTR1B DDX56 LAP3 RPL6 COPS3 BET1 ESRP2 GATAD2B SLC12A2 KATNAL2 POLR2H USP11 HKDC1 SMARCA5 PFDN5 ZMAT2 UPF2 RPL26 HTATIP2 TMED9 NANS ALKBH5 VPS52 SLC39A14 RBM7 RABGGTB UCHL1 RARS1 FH GSTM2 ARFIP2 LMAN2 WDR5 CDK12 SEH1L DCAF5 DNAJC8 SH3GLB2 CD9 CEP290 NACA CIP2A COPS6 INTS11 RPAP2 SEC13 STX12 DVL2 ATP5PO MPZL1 RNASEH2A TIMM13 RBM10 DIMT1 NUDT1 NUP107 NVL NDE1 EFHD1 RNMT PPP1R9B APOC3 VAC14 YWHAG SRSF7 ERCC2 DNAJB11 CFAP45 PPAN STUB1 GOLPH3 AP3M1 SRPK1 LMO7 NACC1 ZW10 PSMD2 DNAAF5 BTF3 YTHDF1 CFL1 ERLIN2 HCFC1 CDKN2A RFWD3 CSE1L EIF2A HABP4 ESPL1 CORO1B XAB2 PPP4C NUDT21 TXLNA UXT NDRG1 UBXN7 NKAPL RRM2 MAEA SLFN11 SKIC8 PDS5B ANP32E STX8 IDH3A PI4KA PEBP1 SMG1 COPG2 DEK YARS1 TMED10 HNRNPM RRM1 PRMT5 CAPRIN1 DNAJC10 AFG3L2 DHX8 MYCBP ATP2B4 CCT6A CIAO1 CGREF1 TRIM56 NOP58 CTNNB1 SEPHS1 SEC23B DDHD2 HNRNPK REEP4 UBA52 IPO8 RPL18A MCM4 ERGIC2 FN1 SH3GL1 DIAPH3 PAICS G3BP1 CNN2 INTS14 SF3B5 XTBD1 PCM1 TP53 DNAJC7 ACTN1 RAB3GAP1 RAP1A KNSTRN CA2 TUT4 CCDC6 PDIA4 XXYLT1 SEC61B PA2G4 CCDC124 IGF2BP2 TARS1 SYNGR2 ADRM1 ATP5MF TXNDC17 RPP25L DYNC1LI2 UFD1 CSDE1 ACTBL2 POLR2L IPO11 SALL2 CUL2 GIT1 PRPF8 PPP6R3 AAR2 PFAS BCAP31 SENP3 SLC38A2 GTF2F1 MYO6 PUM2 LPCAT1 MACROH2A1 HYOU1 APEX1 NF1 PPIL4 PTGFRN IGF2R GFAP PRPF6 H3-3A PAFAH1B3 EEF1A1 TBL3 SFXN1 IQGAP1 RPL10L THRAP3 LUC7L2 JUP MED27 SLAIN2 CDC42BPA POLR2A KIF2C GRWD1 WDR3 MRTO4 NUP37 CRACD KRT40 VPS53 CHMP4A RPL27A DDX18 RPLP2 ZNF593 DNAJC21 DNAJC9 VPS4A SERBP1 RPS27L PURB RPL22 MRPS15 AP1G1 SNRPA1 ACTR2 ABLIM1 CBX1 NUP85 RAB35 RAB4A RSBN1 COG7 AURKB GET4 CARM1 SLC25A10 SMARCD2 JPT1 LRBA TBL1XR1 DNAJC3 ILF3 PPA1 FAM32A DDX41 AGO1 FAF1 HAUS6 SEC61A1 RPA3 H1-10 HSP90AB1 CTCF ARHGAP1 RBM14 EEF1A2 CUL4A SIRT2 WRNIP1 SS18 CBX5 RAB5C AHSA1 TSR1 ANAPC7 MDN1 CD2BP2 MAP7D2 HADHA RAB18 LLGL1 DHCR24 SRSF5 RPS15 FASN RPS19 WDR44 MYH10 ZC3H11A TUFM DDX5 H3C1 VAT1 NAP1L4 TJP2 RPL29 AAMP ZRANB2 NT5DC2 WARS1 TRAPPC3 TRIR ITIH2 MYH14 HDAC1 NIFK SLC25A11 MEA1 VDAC1 NPC1 DHX30 H3C15 PGRMC1 PRPSAP2 SRSF3 YAE1 TSPAN3 CNOT10 AKAP12 MAD2L1 RPS16 SUPT6H PAFAH1B2 ARMC1 SF3B2 CAPN2 WDR48 BUB1B THOC2 HADH NAA15 RANBP9 ANAPC1 EIF3B DYM LENG1 TIA1 CDC23 PSMC3 POP1 SMARCA4 SKP1 AK2 ENO1 RBM28 SCRIB KRT10 AGTPBP1 DNA2 ZNF638 EFNB1 EIF4H PAIP1 UROD MTMR3 TOP2B CALR DDX50 KRT19 YBX3 DDA1 PRMT1 EBNA1BP2 FBXO45 FXR2 SNRNP70 NUP62 NDUFS7 DDI2 GPR107 ARHGAP17 NOPCHAP1 FIGNL1 DNAJA2 RIN2 SEC24C SMARCD1 RPL27 PSMC5 DYNC2I2 PRC1 NCAPG2 RFC2 SACS KDM3B BRD2 MYL12A QSER1 CDC50A KRT4 UTP14A ACO2 TMEM109 KCTD6 DNM2 RAB11FIP2 PCNA FARSB ACADSB SRPK2 TTF2 DYNC1I2 FUBP3 NOP16 WDR41 LLPH KIF4A HELLS MYCBP2 CHTOP SRSF1 HNRNPA2B1 NUP35 RBM42 ABCF1 ZNF451 U2AF2 KLHL12 TPI1 MED16 SOD1 RCN2 DAGLB TFCP2L1 YIPF5 ZNF324 DNPH1 RPL21 RHOA AASDHPPT RBBP4 TRIP13 LASP1 VPS13C LYPLA2 RSBN1L COTL1 RPP30 SAV1 CSNK2A2 GPBP1 GTF3C5 TUBAL3 SLU7 TMEM230 TF METTL16 RHBDD3 FTSJ3 RPS21 PRKAG1 CCDC8 PACSIN2 CSTF1 EP300 FIP1L1 RPS5 TBR1 USP5 MEPCE RPL14 GPS1 FEN1 TFG PGK1 RNF214 TFRC HSPA4L AP1M1 STRN3 SET TCEAL4 ATIC SNX9 MOV10 QSOX2 BTF3L4 SRP72 U2AF1 PDCD6 SDF4 WDR45 AHCY IQCB1 ERLIN1 GARRE1 SNRNP200 ABCB1 MCM5 FHL3 STMN1 PES1 PKP2 PRDX2 KPNA4 RAB5A RAB23 PSMB6 NEDD8 ATP6V0D1 ASCC2 RAP1B MAP2K7 ADH5 DHX15 MATR3 MMS19 TRMT61A UBA2 RCC2 SPTBN1 EIF4G3 HNRNPR CHMP4C SECISBP2 PPP3CA LSM5 USP24 NIP7 SORL1 HEATR6 NCDN EXOSC7 SRBD1 MAD1L1 NCOA4 EPHX1 ZCCHC8 PCMT1 CLIC1 SLC2A1 RPS2 APOB TCAF1 PRIM2 COPS5 ENOPH1 NRDC EIF1B RAE1 POLR1E OXCT1 TSLIG3A NDUFS2 FOXC1 EEF1E1 SNRPD1 MYH9 HACD3 ANKRD52 PRPF3 MAN2B1 LSM7 KRT6B OSGEP ARL1 GNAI2 GATAD2A CD63 HGS FUS PSMB7 COG2 MIF IMPDH2 HNRNPA3 HSPA4 MRPL12 GLB1 PHF10 KIF2A PGRMC2 RPL13 TMED3 WDR82 MKRN1 ZNF346 RELCH MARK3 NCKAP1 NOC2L URB2 EIF3I ATP5F1B BAG5 EIF3K CNOT11 YWHAZ CHD3 UTRN GLO1 RPN1 S100A10 KLHDC2 CD47 H1-2 GNB1 CPVL TARBP2 RPL35A POLR3B KCTD3 MYO1A EXOSC10 MYL6 SPECC1L TUBB LUC7L3 XRCC5 IPO4 SAFB ENAH SMC2 SLC1A5 GATA6 KEAP1 RIF1 SH3BGRL3 GTF2I DLD SNX3 ACTN4 KDM1A SLC9A6 LSM8 ARFGAP3 KRT17 GNAI1 WDR70 SPART PDLIM7 PLAA CPNE8 BAG2 MAP1B CUL3 POLDIP3 USO1 MCMBP UPF3B PRAF2 RPL37A UBE2K DPY30 STAU1 LMNB1 CDC42 SDE2 HAUS5 YKT6 KRT77 SMN1 HNRNPUL1 ARPC1A SQSTM1 PRRC2B NUP160 HARS1 ANXA6 EPS15 TELO2 PDXDC1 SRP54 PABPC1 KRT6A HERC2 TMOD3 RTCB HK1 TRIM25 OGA GID8 TCEA1 SLC25A13 SNAP23 COPB1 DDX17 SERINC1 RRP1 ASCC3 PLEC PTPN13 NUDC RPS8 GOLIM4 IDE RPL18 GRB10 C10orf88 SHMT2 TBC1D9B CNOT2 ANXA11 MAGOHB PGD H4C1 DARS1 BAG3 CALM1 SDHA FMR1 PLEKHG3 PMPCA KDM2B TSC2 SLC29A1 FAM120A TEX10 ISYNA1 YY1 SORD PSMB1 NCAPG WDR12 TBC1D15 SF3A1 CCDC137 CUL4B PIK3C3 SLC7A5 PJA2 POLR2J ARPC5 EIF4E CRYZL1 ARL8A NOB1 C9orf78 RBFOX2 MTPN GART ACTB KRT1 RPS27A DSP SF3B1 HEXIM1 GTF3C3 KLC1 GIGYF2 SART1 TTI1 CHTF18 DDX6 KIF21A EIF2B3 ERH MEMO1 ERCC3 WBP2 TRAF2 FKBP10 CDC42EP4 LYAR RRP12 RTRAF SAP30BP APRT ETFB UBE2L3 FYN XPO5 FBXL12 EIF4G2 POLE FANCI UPF1 EPB41L2 SNRPC EIF3F PDS5A HMOX2 SNU13 VPS26A SCAMP1 KCTD12 SMARCB1 ELAVL1 POP7 TTC1 PPP1R9A PTK7 SMNDC1 KCMF1 USP9X RDH11 FBXO46 SURF6 ALDH18A1 MSH6 LARP4B NCSTN FIS1 GSTK1 PDIA3 DDX19B RPF2 NFKBIA PELP1 RPS20 ERCC6 ANKRD28 SAR1B HSPBP1 PEF1 XRCC6 BAG4 NOLC1 HELZ NSFL1C RPL17 POLE3 TDRD15 GMFB ZBTB11 CPD FBL CTNND1 PKN1 ATP6AP1 FBXO31 EIF3E PYCR2 GEMIN2 XPO6 TUBB2A HMG20A WDR18 PSMA7 SRRM1 SCFD1 HAX1 UBQLN2 TKT SLC7A1 HNRNPF BAIAP2L1 RSU1 PRSS1 KHDRBS1 PPIB RPL11 DHX36 PSMA6 STAU2 SNW1 DCAF8 DDX23 TUBB3 RPL15 DAPK1 GALNT2 LSM3 HNRNPDL TMED1 RBMX RBM22 PFN1 TTK RBM39 LTV1 QPCTL MKRN2 RPL28 WNK2 CTTN GAR1 C1QBP GNS BAIAP2 MYH11 RABL3 RPL22L1 LTN1 TFCP2 SEC23A KPNA3 TMPO EPPK1 ZNF207 SCARB2 UNC45A AGFG1 NUP155 EIF2B2 ATP6V0A2 AHCYL1 GNG12 ERGIC1 PSMD7 AFG2B WASHC4 GAPVD1 USP39 VAMP2 HERC5 OCLN LMAN2L RALY GMPS DNM1 PICALM ASPM RPL19 PCNP KIF5A UACA H2BC1 RAB6A MOB1A RPS7 BRAT1 RANBP1 SYNCRIP PPP2CA TPM1 PMPCB AHSG GAPDHS EIF3G SUPT5H RAI14 KRT2 PDIA6 HECTD4 MAGED1 ZNF787 UBR1 BAG6 RPL32 RBM27 PTPRF DARS2 RPSA RPL3 COPE MLF2 SSH2 PYM1 RDX KRT14 HSPA8 GFPT1 POP4 PFN2 SPTAN1 OAT PIK3R4 TNRC6C GSTP1 NPEPPS ATP6V1F MSH2 CHERP GTF2H2C PLOD1 ACTR1A HNRNPD SYNJ1 SAMD4B TCP1 G6PD GLMN CIAPIN1 SNRPG COPG1 DDX21 THOC6 IRGQ RPS3A NFIA AMY1A PSIP1 NUMB ILF2 TDRP RPL23 FAM219A TPM4 VAMP8 TRIP4 CNOT12 DGCR8 SRP68 MARCKS ANXA5 CLPB TRAPPC10 MAGED2 PPP2R1A GLG1 CDK9 DBNL RAP1GDS1 TRMT6 DDOST GPX8 TRNAU1AP CELF1 CNN3 HLA-A HRNR RPL10 SPINT2 EEA1 HOXA5 KHSRP RTN4 PHF5A IFT56 LRRC40 MZT2A PITPNB PSME3 TRIM11 AIF1L REEP5 CCDC59 DCAF6 PDHB SGTA MYO1D SRSF4 HDLBP PQBP1 EXOC4 FLG VAMP3 CAST PRPF4 TMED5 GEMIN4 RAB8A EIF4G1 SRGAP2 VCPIP1 SSR4 GNAI3 SRSF6 HMGB3 GNAS UBAP2 DMXL1 GRSF1 CIAO2B KIF1A PARK7 UBE2M PRPF31 KIAA1671 TUBB4B DDX39A ERC2 TSN GNG5 LRATD2 UBAP2L STIP1 NAT10 UMPS DDX1 EMD FAM168A VCP DOCK7 SMU1 TNRC6B RBM12 NAPA SNAP29 API5 LSM14B PDCD5 TP73 RNF20 DHX40 REPS1 EPHA2 PALM2AKAP2 CPSF6 IGHMBP2 ANP32B RPS27 HNRNPL APMAP SSBP3 C1orf198 FARSA CAPZB TRIP12 HNRNPA1 H2AZ2 SMC4 TUBB6 MAT2A SERPINH1 NUP205 MPHOSPH6 PACSIN3 DYRK1A MTREX TAGLN2 EPN1 AMOT PDCD2 SUB1 ATP1A1 NUDT5 BRIX1 IST1 BAX NOL6 CLTA OTULIN AKAP11 RPS28 RAB7A PSMC4 DCAF7 NELFB HNRNPH3 SNX18 TIAL1 LRPPRC QKI ATP5IF1 NFX1 TNK2 SMG7 CSTF2 FLNB HNRNPH2 SOX4 WDR36 YWHAB UNC13B CHCHD3 TPD52L2 MAP7D3 NKAP CDK7 RAD54L2 SLC25A6 SEC16A VASP ACTL6A ATP6V0A1 AGTRAP CNP KPNA6 KRT8 CNIH4 YIF1A XRCC1 EIF2S2 POLR1A PSMA2 EIF3C ID4 EHD4 DIABLO LTA4H KPRP ARF4 NUP188 DUSP12 NUP214 SORT1 MCM6 ATP11C RFC4 CAMSAP3 GOT2 F5 PSMA1 ZC3H7A RPL37 EIF3M MCM7 KLHL15 ACLY TNRC6A CDK1 RNF213 RAB2A EXOSC4 NSF TUBA1C RFC5 EPHA3 STRAP NEFL CPSF1 RPL7A AGO3 BCAS2 LARP7 ELP3 SEC31A PHB1 MIER1 GPHRA EFNB2 CLINT1 RPL30 DHX37 BLMH LMNA SNAP47 VAPA NCAM1 COPS7A AP1B1 ADK NDUFA9 DRG1 CHMP5 WDR1 IPO5 HDGFL2 SF1 HBB RBM26 C3 TRAPPC9 TPP2 AP2S1 ANAPC16 AP2A2 PPP1R12A CCT5 PHAX TPM3 MAPK1 ARHGEF2 BSDC1 TBC1D10B EEF1G TUBB4A PUM1 CC2D1A TTC3 PGM1 FXR1 NCBP1 LIN28B PTBP3 APP NOP14 UBE2Z DDX3X IER3IP1 UFL1 DOCK6 PNN DOCK4 NUTF2 ITGB1 STX10 CSNK1A1 PLD3 CTPS1 TARDBP MTA2 AARS1 LRPAP1 DBT RAVER1 POLR3A FKBP4 LYPLA1 MCTS1 RAB11FIP1 NMNAT1 PHGDH DYNC1LI1 DDX55 SNX1 ARHGAP21 KIF23 TTI2 UQCC3 PTGES3 SUPT16H PANK4 NONO NSRP1 LETM1 IRS4 SPEG MTHFD1L RPL8 ECHS1 RECQL MTOR CHD4 PSMC1 AP3D1 RALA TES PRKACA STRBP CHLSN SCAMP3 KIFBP ATG9A PIN1 CBX3 HLTF GPALPP1 KIF1B COPA H2BC3 GBF1 PSMD12 LSS GEMIN8 EML4 VPS45 PRPF19 MED22 PRNP TUBG1 MYO18A ARFGAP1 KNTC1 PSMD11 GANAB CORO1C GKAP1 PTMA CAD NEDD4L MANF UTP18 HAUS8 IQGAP3 FAF2 RSL24D1 ZC3H18 LIMA1 PMVK DCXR CNOT6L BCLAF1 HSPA14 MACF1 PPP2R1B FLNA RPS18 TBCA RPS6 AGO2 KRT31 SLC16A1 TTC4 HSPH1 AMOTL1 PAF1 ANKHD1 FGD4 PODXL TMED7 TMED2 UBA1 SNRNP40 EIF5B PSMD13 YTHDF2 STOML2 DPF2 P4HB MAP2K1 GTF3C1 RPS4X UQCRC2 EPN2 NAA50 DCTN1 CUL1 SMAD2 EIF5A TMEM167A SCAF4 RPS25 KBTBD6 YIF1B YTHDF3 RCBTB2 WDR77 CCT7 SPTBN2 LARP1B DYNLT1 PEAK1 ZNRD2 RPL13A SLC4A1AP TXNDC12 ARHGEF7 EIF3J TBCD GTPBP4 STX4 PRDX3 EIF4E2 CKB MED1 HSPA1L AIMP2 EWSR1 ATP5F1C ALDH9A1 TRMT2A GLT8D1 ASCC1 PSMA3 ARHGDIA MYL6B RETREG3 CIRBP HINT1 OGT PTPN14 RUVBL2 EZR MDH1 CANX PRPF40A ZNF768 CKAP2 ABCE1 RPL36AL FOCAD SLC12A4 CYB5R3 UCHL5 CSN1S1 SHKBP1 SNRPF HSPA9 PCYT1A KIF13B KRT18 MAGEB2 RNH1 ETF1 TUBB2B MAP7D1 TMED4 RPS23 ZGPAT KRT76 FBXW8 DIS3 MAX MDH2 UBE3C STX7 STX16 ATP12A RANBP3 ATP1B3 TNPO2 GTF3C4 SND1 RPA1 STX5 PLA2G4A YTHDC2 SON EIF1AX RCC1 ITSN2 PLS3 TUT7 KPNB1 WNK1 GPRASP2 QPRT SMARCC2 TRIM28 NHP2 BSG CAPNS1 GPC4 NELFCD HSD17B4 KATNB1 MAP2K2 IARS1 PNP SEC24D CFL2 PDLIM1 DST MTMR1 SRRM2 SUMO3 XPO7 VDAC2 CWC15 HM13 POLD1 CDC26 RALGAPA1 TSSC4 DYNLRB1 TCOF1 ESS2 LAS1L ALDH7A1 AKR1B1 BLK NUP43 DCTPP1 FKBP3 NSUN5 PRRC1 PSMA5 CNPY2 S100A11 TSPAN6 KIAA1217 GLUD1 LSM4 DFFA SNRPB KRT78 HIP1 LRRC59 ETFA SUMO2 RHOT2 CASC3 KRT75 STK3 H2AC21 PHF8 PSMF1 OBI1 ARFGAP2 SH3GLB1 GCC2 TGOLN2 LMAN1 RPS11 CHMP4B CDK2 URI1 PAWR PKM SUCLG1 NCAPD3 GSR ZC3H15 TEDC1 HUWE1 UBR4 SLC19A1 RPS9 RAB11A AP2B1 DKC1 RAC1 SF3B4 NAP1L1 EIF3D EDC3 ADSL EIF2B5 THBS1 PSME1 ARMC6 SF3B3 WDR43 SRSF10 SCAMP2 ZMPSTE24 PIK3C2A YAP1 CNBP ARID1A TJP1 CRABP2 RAB21 NXF1 IRF2BP2 ATP2B1 MYO1E CBR1 PSPC1 WLS TAF15 C1D FBXO7 NUCLEOLIN HSPD1 CPSF3 SIPA1L3 PABPC4 NOP2 SCARB1 XRN2 RAB3GAP2 RP2 TOMM70 CAND2 ELOC PLRG1 KRT16 CDKN2AIP CNOT7 FANCD2 TMX1 VARS1 EMG1 ELP1 EIF4B ESD HMGN1 TARBP1 PCNT STK26 TMEM106B RPRD1A GATD3 PSAT1 ERC1 CSNK2A1 SSB GPI ALDOA RPL10A GULP1 UBR5 DDX54 PSMA4 RPL23A PWP2 ACTR3 SEC22B SNX2 CSTF3 RBM8A MAP1S FLII NOL9 SLC25A4 RPL24 XPO1 PNMA2 TRMT1L FLOT2 VIM TTC5 SLC3A2 KNOP1 EIF4A3 KPNA5 PPP1CB MON2 OXR1 SNRPA OLA1 SAE1 SLC35F6 SNRPD3 SRPRA PLIN3 RABL6 HNRNPA0 RANBP2 PSMD6 AIMP1 SMC3 ATP2A2 RPS12 ESYT2 GSTO1 EPS15L1 PRRC2A TWF2 NUFIP2 SLC25A5 ITPA ECPAS IPO9 RBM25 PRDX1 CKMT1A HGH1 RPL34 MLLT11 TOMM22 PFDN1 ARPC4 DHX57 EDF1 SAR1A PRPS1 TRAP1 SRRT VDAC3 SMARCE1 PSMD8 HSPA2 BCR RAB10 GNL2 TOP2A VRK3 RBM3 SF3B6 RMND5A AIFM1 LAMP1 RBM17 GNL3 SLC35F2 TUBGCP3 LARS1 PALLD SAP18 AKAP1 MRI1 CLASP1 PARP1 SSBP1 PPP2R2A KRT13 GPR180 CAND1 EPB41L3 BDH2 RAD23A DNAAF10 CCT2 ABCF2 RRP1B ALDH16A1 ASNS PCBP1 OSBPL9 CEP170 AKAP8L DDX27 PHB2 KATNA1 GEMIN5 DNAJC13 KIF5B FBXO3 SMARCC1 GSPT1 TLE3 CPNE2 PAFAH1B1 RO60 PDAP1 CTNNA1 COX15 TXLNG SYNGR1 PRKCA SRSF2 CUL7 ELAVL2 PSMG1 RANGAP1
